Paper: PMC4459566
Gene lists read by software from the paper's tables and supplementary files (Rummagene). Names were converted to human gene symbols, whatever the organism studied; row order is not kept.

Column: cin-suppl.2-2015-209.nxml--GENE_1
Caption: P-values <0.1 were tested for pairwise G × G interactions, as in Ref. 12. **Table 2**  Top G × G interactions for Crohn’s disease (P-values <0.1 by either Tukey’s 1-df score test or generic LRT) ordered by Tukey’s 1-df test P-valuesIL12BIL12RB1IL23AIL18R1RORCIL18RAPIL10TNFα
Genes (6): IL12B, IL12RB2, IL18R1, IL23R, RORC, STAT3

Column: cin-suppl.2-2015-209.nxml--GENE_2
Genes (7): IL10, IL12B, IL12RB1, IL18R1, IL18RAP, IL23A, RORC
